Paper: PMC11568435
Gene lists read by software from the paper's tables and supplementary files (Rummagene). Names were converted to human gene symbols, whatever the organism studied; row order is not kept.

Column: rccm.202401-0145OCS1.docx-13-
Genes (27): CD274, IL2, CCL20, CSF2, CXCL1, CCL19, IL7, PTX3, VEGFA, CCL3, CCL2, IL3, CCL5, CSF3, IL4, IL17A, IL15, IL13, CXCL2, IL6, CCL4, CXCL10, IL10, CD40, EGF, TNFSF10, IL5
